Paper: PMC5922401
Gene lists read by software from the paper's tables and supplementary files (Rummagene). Names were converted to human gene symbols, whatever the organism studied; row order is not kept.

Column: oncotarget-09-19342-s002.docx-0-Gene
Caption: did not find any mutation. Details of all the detected variants are described in **Supplementary Table 2**
Genes (35): ABL1, ASXL1, BCOR, BCORL1, CEBPA, CSF3R, CUX1, DNMT3A, EP300, ETV6, EZH2, IDH2, JAK2, KMT2A, KMT2D, KRAS, LUC7L2, NF1, NPM1, NRAS, PDGFRB, PHF6, RAD21, RUNX1, SETBP1, SF3A1, SF3B1, SH2B3, SMC3, SRSF2, STAG2, TET2, TP53, U2AF1, WT1
